Paper: PMC5842023 (part 1 of 2)
Source: Rummagene, which extracts columns of genes from supplementary tables. Genes are given as human symbols even where the study used another organism, and not in the table's order.

Column: medi-97-e9817-s006.xlsx-TableE6_lncRNA_EAH_vs_control_D-Target_gene_id
Caption: Supplemental Digital Content
Genes (1297): A2M ABCD2 ABHD14A ABL2 ABRAXAS1 ACAA1 ACADS ACER3 ACSL4 ACTB ACYP2 ADAMTSL4 ADGRG1 ADM2 AGER AGO3 AGPAT3 AIDA AIFM1 AIM2 AK3 AKAP5 AKT3 ALB ALDH3A2 ANAPC15 ANGPTL4 ANKRD22 ANKRD44 ANKRD6 ANO6 ANXA3 AOC3 AP1S2 AP2M1 AP5M1 APBB1 APEX1 API5 APLP1 APOA1 APOBEC3H APOC3 APOF APOH APOL1 APOL2 APOL4 APOL6 APOO APPL1 ARFGAP3 ARHGEF3 ARHGEF6 ARID1B ARID2 ARL6 ARMC1 ARMC10 ARMC6 ARMC9 ARPIN ARPP19 ARSA ASAH1 ASNSD1 ASPA ASPHD1 ASPHD2 ATF3 ATL3 ATP2A1 ATP5MC1 ATP5MK ATP6V0D1 ATRX ATXN3 AUP1 B4GALT4 BATF BATF2 BAZ2B BBC3 BBIP1 BBX BCAM BCL2 BCL2L1 BCL2L2-PABPN1 BCL7B BCLAF1 BET1 BIN1 BIRC3 BIRC7 BLCAP BLOC1S1 BLOC1S4 BMI1 BMPR1A BMX BRCC3 BRSK1 BSG BTBD3 C10orf105 C14orf93 C17orf75 C19orf85 C1QC C1R C1orf198 C2orf92 C6orf136 C6orf52 C8orf89 C9orf153 CA6 CACNA1C CACNA1E CACNA2D2 CACNB4 CALCOCO1 CALD1 CALHM6 CAMK2G CAMK4 CAPN11 CAPN3 CAPRIN1 CAPRIN2 CARD8 CARF CASP2 CASP5 CASP7 CAST CATSPERE CBS CC2D2B CCDC117 CCDC14 CCDC142 CCDC186 CCDC32 CCDC91 CCL4L2 CCL8 CCNC CCND3 CCR2 CCT3 CCT6A CCT8 CD163 CD1E CD226 CD27 CD274 CD300A CD302 CD36 CD3D CD69 CD84 CDC25A CDC42EP3 CDCA3 CDK11A CDK6 CEACAM1 CELF1 CEP170 CEP68 CEP78 CERCAM CERS3 CERS6 CFHR1 CFL2 CHCHD7 CHD4 CHID1 CHKB CHORDC1 CHP1 CHRFAM7A CHRNG CIB2 CIBAR1 CIMAP1B CKB CLCN1 CLCN2 CLDN15 CLDND1 CLEC1A CLEC2D CLEC4E CLINT1 CLIP3 CLIP4 CLPP CLPX CLSTN1 CMKLR1 CNKSR3 CNOT2 CNOT3 CNOT6L CNOT7 CNOT8 CNPY3 COIL COL11A1 COL5A1 COPZ1 COX11 COX20 COX6B2 CPQ CPT1B CREB3L2 CRELD1 CRLF2 CRY1 CRYAB CS CSF2RA CSNK1E CSNK1G1 CSTB CTDSPL2 CTNNB1 CTSK CTSW CUBN CUL4B CX3CL1 CXCL10 CXXC5 CYB561D2 CYCS CYFIP1 CYP20A1 CZIB DAP DAP3 DCAF13 DCTN1 DCUN1D1 DDHD1 DDR1 DDX19B DDX42 DDX46 DDX5 DDX60 DDX60L DEF8 DGKA DGKH DHDDS DHX38 DIMT1 DMAP1 DNAAF3 DNAAF4 DNAH7 DNAJB14 DNAJB6 DNAJC19 DNAJC2 DNAJC7 DNM3 DOC2A DOCK10 DOK1 DPP4 DPYS DQX1 DTL DYM DYNC1I2 DYNLT1 DYSF E4F1 EAPP EEF1AKMT1 EEF1D EEIG2 EHBP1L1 EI24 EIF1AY EIF2AK2 EIF3A EIF3E EIF4G2 EIPR1 ELAC2 ELMO1 ELP6 EML2 EML4 ENOSF1 EPB41L3 EPHA1 EPM2AIP1 EPSTI1 ERAP2 ERGIC1 ERGIC3 ERMP1 ESYT2 ETFRF1 ETNK1 ETS1 ETV7 EVL EXD1 EXO1 EXO5 EXOC3 EXOC3L1 EXOSC1 EXOSC9 EZH1 F8 FAAP20 FAAP24 FADS1 FADS2 FAM131B FAM135A FAM169A FAM174B FAM181A FAM227B FAM47E FAM89B FANCL FARP2 FASLG FBP1 FBXO22 FBXO32 FBXO6 FCAR FCER1G FCGR1A FCGRT FDFT1 FEN1 FGD6 FGF13 FGF8 FILIP1L FIP1L1 FKRP FLNA FNDC11 FOXN3 FOXP1 FREY1 FRMD3 FRMD8 FTO FXYD1 FXYD6 G3BP1 G3BP2 GAD1 GALK2 GALM GALNT1 GALNT6 GAPDH GARIN5B GARRE1 GASK1B GATD3 GBP1 GBP2 GBP3 GBP4 GBP5 GBP6 GCH1 GCLM GCNT4 GDPD3 GET4 GGNBP2 GHRL GIGYF2 GIMAP2 GK GLIS3 GLOD4 GLT8D2 GLTP GNAI2 GNAS GNAT1 GNB2 GNPTAB GOLGA6L10 GOLGA8N GOLGA8Q GOLGA8R GP6 GPC3 GPKOW GPR160 GPR174 GPR183 GPRIN3 GPS1 GRAMD1C GRK3 GRK4 GSTK1 GTF2E2 GTF2I GTF3C3 GZMA H3-3B HACD2 HACE1 HACL1 HADHB HAGHL HAUS1 HAX1 HDAC5 HDLBP HELZ HES2 HEY1 HHAT HIC2 HLA-A HMGB1 HMGN5 HNF4A HNRNPA1 HNRNPA3 HNRNPDL HNRNPR HNRNPU HOMER3 HPCAL1 HPS5 HSD17B10 HSPA2 HSPA8 HSPBAP1 HSPBP1 HTRA2 HUWE1 HYAL1 HYAL2 HYAL3 IDNK IDO1 IFFO1 IFI35 IFITM1 IFITM2 IFITM3 IFRD1 IFRD2 IGSF9B IKZF3 IL11 IL13 IL15RA IL1RN IL2RA IL3RA INO80B INO80C INPP4B INTS12 INTS13 INTS14 INTS6 IPO5 IPO7 IRF1 IRF7 ISG20 ISOC2 ITGA4 ITGA6 ITGB1 ITK ITPR2 ITSN2 IVD JAK2 JCHAIN KANSL1 KAT6B KCNA2 KCNA3 KCNJ14 KCNK7 KCNMA1 KCNN4 KCTD15 KCTD7 KDELR1 KDM1B KDM6A KGD4 KHDC1L KHDRBS3 KIAA0232 KIAA1143 KIF13A KIF1B KIF2A KIFC1 KLC1 KLC2 KLC4 KLF12 KLHDC7B KLHL22 KLHL24 KLRB1 KLRC2 KLRD1 KMT5C KPNB1 KRIT1 KRR1 KRT79 L3MBTL3 LAMA3 LAMP3 LAMTOR4 LARP1 LBX2 LCK LCLAT1 LCP2 LDHA LENG1 LEPROTL1 LGALS8 LGMN LHFPL2 LILRA5 LILRA6 LILRB1 LILRB2 LILRB3 LILRB5 LIPM LMBR1L LMF2 LMO7 LOC730098 LONP1 LOXL3 LPAR4 LPAR6 LRRC37A2 LRRC58 LRRC8E LRRIQ3 LRSAM1 LSMEM2 LSR LTB LTB4R LTBP3 LTBP4 LUC7L3 LY6G6C LYPD5 LZIC M1AP MACF1 MAFF MAK MAL MAN2B1 MAN2B2 MAP3K11 MAP3K2 MAPK8IP2 MAPK9 MAPKAP1 MAPKBP1 MATK MATR3 MAX MBNL1 MBOAT2 MBOAT7 MBP MCCC2 MCM7 MDH1 MEAF6 MED13L MED14 MED16 MED26 MEMO1 MEN1 MFGE8 MFSD1 MIOX MITF MIX23 MLKL MLYCD MME MMS19 MOB3C MOGS MOSPD3 MOV10 MPIG6B MPRIP MRAS MRE11 MRFAP1 MRFAP1L1 MRPL43 MRPL51 MRPL53 MRPL55 MRPL58 MRPS27 MRTFA MS4A1 MS4A6A MSANTD3 MSH2 MSL3 MSMO1 MSR1 MT2A MTIF2 MTMR3 MTOR MTSS1 MTSS2 MVK MVP MYL11 MYO15B MYO1E MYO3A MYO7B MYO9B MYSM1 NAA50 NAA60 NAA80 NAB1 NAP1L1 NARS1 NAT14 NAT8 NAT9 NBAS NBPF19 NCAPD2 NCAPH2 NCEH1 NCK2 NCKIPSD NCOA7 NCSTN NDRG2 NDUFA3 NDUFA6 NDUFAF1 NDUFB1 NDUFB2 NDUFB3 NDUFB5 NEIL2 NEU3 NF2 NFE2L1 NFKBIZ NHEJ1 NHERF2 NIN NKG7 NKIRAS2 NLRC5 NLRP12 NME6 NOAZFP NOL11 NOL8 NOP2 NOP53 NPIPB5 NPRL2 NPTXR NR1H2 NR1H3 NR3C1 NRN1 NSD1 NSDHL NSF NT5C NT5C3A NTRK1 NUFIP2 NUMA1 NUMB NUP54 NUP93 NUSAP1 OAS1 OCA2 OCIAD1 OFD1 OGG1 OIP5 OLR1 ORC4 OSBPL5 OTUB1 P2RY14 P2RY6 PABPN1 PACS2 PAM16 PAN3 PARD3 PARP15 PARP9 PARS2 PAX5 PAX6 PBRM1 PC PCBP4 PCCA PCCB PCGF1 PCGF3 PCLAF PCTP PCYT1B PCYT2 PDCD1LG2 PDE4B PDE6D PDIK1L PDK1 PDK3 PDLIM7 PDXK PER1 PFKFB4 PFKM PFN2 PGAP2 PGGT1B PGLS PHACTR2 PHC3 PHF11 PHF19 PHF21A PHF23 PHLDB2 PHTF2 PIGF PIGH PIGN PIGP PIH1D1 PIK3C3 PIK3CG PIK3R1 PINLYP PIP5K1A PKD1 PLAA PLAUR PLD3 PLD5 PLEK2 PLEKHA1 PLEKHA4 PLEKHB1 PLOD3 PLPPR1 PLPPR2 PLSCR1 PMF1-BGLAP PML POLE2 POLR1D POLR2E POM121C POMT1 POP7 PPAT PPCDC PPFIBP2 PPHLN1 PPIE PPIP5K2 PPM1A PPP1R12A PPP1R2 PPP1R7 PPP2R5C PPP6R2 PPP6R3 PRDX1 PRDX4 PRICKLE2 PRKAB1 PRKACB PRKAG1 PRKCD PRKCH PRKRIP1 PRMT1 PRNP PRORP PRPF31 PRPF8 PRPSAP2 PRR14L PRRG1 PRUNE1 PRUNE2 PSEN2 PSIP1 PSMA3 PSMA4 PSMB8 PSMB9 PSMC3 PSMD3 PSMD8 PSME3IP1 PSTPIP1 PTP4A2 PTPA PTPN12 PTPN20 PTPRC PTPRF PYCR1 PYM1 QNG1 RAB11FIP4 RAB27B RAB30 RAB40C RABGGTA RAD51 RAD54L RALA RANBP2 RANBP3 RANGAP1 RAP1B RAP2A RAPGEF2 RAPGEF6 RASA2 RASGRP1 RASSF1 RBBP8 RBCK1 RBIS RBM12 RBM26 RBM33 RBMX RCC1 RCL1 RDX RECQL5 REEP1 RELA RELL1 RERE RETN RGS18 RHBDD1 RHBDF2 RHNO1 RHOT2 RIOK2 RIPOR3 RIT1 RLN3 RMDN2 RMI2 RNF167 RNF19A RNF213 RNF41 RNPC3 RO60 RORA RPA1 RPE RPH3AL RPL12 RPL13 RPL18 RPL19 RPL28 RPL3 RPL32 RPL39L RPL6 RPS2 RPS3A RPS6KA1 RPS6KA2 RPS6KA3 RPS9 RRAGB RRP1 RRP12 RTKN RTN3 RTN4 RTP4 RUMY3 RUNX1T1 S100P S1PR5 SALL1 SAMD12 SAMD4A SAT1 SBF1 SBNO1 SCAF8 SCARF1 SCYL1 SDHA SDHAF2 SDHAF3 SDHB SEC14L2 SEC23IP SEC31A SEC63 SECTM1 SEH1L SELENOW SEMA3B SEMA3F SEMA4B SEMA4D SEMA5B SEPHS2 SEPTIN2 SEPTIN4 SEPTIN7 SEPTIN9 SERHL2 SERPING1 SF3B1 SFXN3 SH2D3C SHC1 SHISA7 SHLD1 SHOC1 SIAE SIN3A SIRPD SLA SLC12A4 SLC12A6 SLC12A9 SLC16A3 SLC16A7 SLC1A2 SLC22A5 SLC25A19 SLC25A29 SLC35A5 SLC35B2 SLC35B4 SLC35H1 SLC38A1 SLC38A3 SLC38A4 SLC38A5 SLC39A13 SLC39A14 SLC39A3 SLC3A1 SLC43A3 SLC44A3 SLC49A4 SLC5A3 SLC6A16 SLC8A1 SLF2 SLFN12L SLFN5 SMAD2 SMAD5 SMARCA2 SMARCC2 SMARCE1 SMC4 SMIM15 SMIM19 SMOX SMTN SMUG1 SNORC SNRPN SNTB2 SNURF SNX11 SNX15 SNX16 SNX6 SOCS1 SON SORBS1 SORT1 SPATA31G1 SPATS2L SPCS3 SPHK1 SPON2 SPTSSA SQSTM1 SRSF11 SRSF6 SS18 SSBP4 SSC5D STAG2 STARD10 STAT3 STAT4 STAT5A STAU2 STIP1 STK11 STMN3 STOML1 STRADA STRN STUB1 STX11 STXBP1 STXBP5 SUGT1 SUMF2 SUMO3 SUPT5H SUSD1 SVBP SYCE3 SYNCRIP TAB2 TAP1 TAPBPL TARBP2 TAS2R40 TASOR TBC1D5 TBCCD1 TBL1X TC2N TCEANC2 TCF4 TCF7L2 TCP1 TCP11L1 TCTN3 TEAD2 TEX264 TFPT TGFBR1 THOC1 THOC2 THOC5 THUMPD1 TIFA TK1 TLN2 TLX2 TM2D1 TMBIM6 TMC4 TMED10 TMED5 TMEM106B TMEM106C TMEM115 TMEM123 TMEM132A TMEM135 TMEM138 TMEM139 TMEM150B TMEM176B TMEM190 TMEM205 TMEM219 TMEM238 TMEM244 TMEM59L TMEM62 TMEM9 TMEM92 TMEM94 TNFAIP1 TNFAIP8 TNFSF10 TNFSF13B TNK1 TNNT1 TNPO1 TNRC6B TOM1L1 TOMM7 TOP2B TOPBP1 TP53I11 TP53INP2 TPM3 TPP2 TPRA1 TPT1 TRAF3IP3 TRAF5 TRAPPC14 TRAPPC8 TRIM2 TRIM22 TRIM28 TRIM5 TRIM6 TRIM72 TRIP10 TRPS1 TSEN2 TSEN34 TSPAN18 TSPAN4 TSPAN5 TTC14 TTC31 TTC39C TUBA1B TUSC2 TVP23C-CDRT4 TWF1 TXNDC15 TYMP U2AF1L4 UBE2E1 UBE2L6 UBE2S UBE3A UBQLN1 UBR5 UBR7 UCHL5 UFM1 UHRF1 UMPS URI1 UROD UROS USP1 USP19 USP3 USP33 USP39 USP40 USP48 USP53 UTY UVRAG VAMP1 VAMP5 VDAC2 VEGFA VEZF1 VILL VMA21 VMP1 VPS35 VPS8 VPS9D1 WARS1 WASHC5 WBP1 WDFY1 WDR17 WDR49 WDR54 WT1 XAF1 XPC XPOT XRCC1 XRN1 YIF1B YLPM1 YME1L1 YPEL4 YWHAZ ZAP70 ZBP1 ZBTB1 ZBTB14 ZBTB17 ZBTB20 ZBTB37 ZBTB41 ZBTB44 ZBTB45 ZBTB48 ZDHHC20 ZEB2 ZFAND1 ZFAND2A ZFAND6 ZFC3H1 ZFP30 ZFP90 ZFY ZGPAT ZKSCAN8 ZMYND10 ZMYND11 ZNF143 ZNF146 ZNF185 ZNF202 ZNF208 ZNF226 ZNF250 ZNF263 ZNF286A ZNF30 ZNF320 ZNF35 ZNF385A ZNF407 ZNF426 ZNF43 ZNF430 ZNF468 ZNF48 ZNF562 ZNF580 ZNF581 ZNF582 ZNF596 ZNF615 ZNF628 ZNF641 ZNF654 ZNF66 ZNF667 ZNF675 ZNF706 ZNF707 ZNF708 ZNF730 ZNF736 ZNF766 ZNF782 ZNF800 ZNF81 ZNF821 ZNF84 ZNF85 ZNRD2 ZYX

Column: medi-97-e9817-s006.xlsx-TableE6_lncRNA_EAH_vs_control_D-Target_official_symbol
Caption: Supplemental Digital Content
Genes (1299): A2M ABCD2 ABHD14A ABL2 ABRAXAS1 ACAA1 ACADS ACER3 ACSL4 ACTB ACYP2 ADAMTSL4 ADGRG1 ADM2 AGER AGO3 AGPAT3 AIDA AIFM1 AIM2 AK3 AKAP5 AKT3 ALB ALDH3A2 ANAPC15 ANGPTL4 ANKRD22 ANKRD44 ANKRD6 ANO6 ANXA3 AOC3 AP1S2 AP2M1 AP5M1 APBB1 APEX1 API5 APLP1 APOA1 APOBEC3H APOC3 APOF APOH APOL1 APOL2 APOL4 APOL6 APOO APPL1 ARFGAP3 ARHGEF3 ARHGEF6 ARID1B ARID2 ARL6 ARMC1 ARMC10 ARMC6 ARMC9 ARPIN ARPP19 ARSA ASAH1 ASNSD1 ASPA ASPHD1 ASPHD2 ATF3 ATL3 ATP2A1 ATP5MC1 ATP5MK ATP6V0D1 ATRX ATXN3 AUP1 B4GALT4 BATF BATF2 BAZ2B BBC3 BBIP1 BBX BCAM BCL2 BCL2L1 BCL2L2-PABPN1 BCL7B BCLAF1 BET1 BIN1 BIRC3 BIRC7 BLCAP BLOC1S1 BLOC1S4 BMI1 BMPR1A BMX BRCC3 BRSK1 BSG BTBD3 C10orf105 C14orf93 C17orf75 C1QC C1R C1orf198 C2orf81 C2orf92 C6orf136 C6orf52 C8orf89 C9orf153 CA6 CACNA1C CACNA1E CACNA2D2 CACNB4 CALCOCO1 CALD1 CALHM6 CAMK2G CAMK4 CAPN11 CAPN3 CAPRIN1 CAPRIN2 CARD8 CARF CASP2 CASP5 CASP7 CAST CATSPERE CBS CC2D2B CCDC117 CCDC14 CCDC142 CCDC186 CCDC32 CCDC91 CCL4L2 CCL8 CCNC CCND3 CCR2 CCT3 CCT6A CCT8 CD163 CD1E CD226 CD27 CD274 CD300A CD302 CD36 CD3D CD69 CD84 CDC25A CDC42EP3 CDCA3 CDK11A CDK6 CEACAM1 CELF1 CEP170 CEP68 CEP78 CERCAM CERS3 CERS6 CFHR1 CFL2 CHCHD7 CHD4 CHID1 CHKB CHN2 CHORDC1 CHP1 CHRFAM7A CHRNG CIB2 CIBAR1 CIMAP1B CKB CLCN1 CLCN2 CLDN15 CLDND1 CLEC1A CLEC2D CLEC4E CLINT1 CLIP3 CLIP4 CLPP CLPX CLSTN1 CMKLR1 CNKSR3 CNOT2 CNOT3 CNOT6L CNOT7 CNOT8 CNPY3 COIL COL11A1 COL5A1 COPZ1 COX11 COX20 COX6B2 CPQ CPT1B CREB3L2 CRELD1 CRLF2 CRY1 CRYAB CS CSF2RA CSNK1E CSNK1G1 CSTB CTDSPL2 CTNNB1 CTSK CTSW CUBN CUL4B CX3CL1 CXCL10 CXXC5 CYB561D2 CYCS CYFIP1 CYP20A1 CZIB DAP DAP3 DCAF13 DCTN1 DCUN1D1 DDHD1 DDR1 DDX19B DDX42 DDX46 DDX5 DDX60 DDX60L DEF8 DGKA DGKH DHDDS DHX38 DIMT1 DMAP1 DNAAF3 DNAAF4 DNAH7 DNAJB14 DNAJB6 DNAJC19 DNAJC2 DNAJC7 DNM3 DOC2A DOCK10 DOK1 DPP4 DPYS DQX1 DTL DYM DYNC1I2 DYNLT1 DYSF E4F1 EAPP EEF1AKMT1 EEF1D EEIG2 EHBP1L1 EI24 EIF1AY EIF2AK2 EIF3A EIF3E EIF4G2 EIPR1 ELAC2 ELMO1 ELP6 EML2 EML4 ENOSF1 EPB41L3 EPHA1 EPM2AIP1 EPSTI1 ERAP2 ERGIC1 ERGIC3 ERMP1 ESYT2 ETFRF1 ETNK1 ETS1 ETV7 EVL EXD1 EXO1 EXO5 EXOC3 EXOC3L1 EXOSC1 EXOSC9 EZH1 F8 FAAP20 FAAP24 FADS1 FADS2 FAM131B FAM135A FAM169A FAM174B FAM181A FAM227B FAM47E FAM89B FANCL FARP2 FASLG FBP1 FBXO22 FBXO32 FBXO6 FCAR FCER1G FCGR1A FCGRT FDFT1 FEN1 FGD6 FGF13 FGF8 FILIP1L FIP1L1 FKRP FLNA FNDC11 FOXN3 FOXP1 FREY1 FRMD3 FRMD8 FTO FXYD1 FXYD6 G3BP1 G3BP2 GAD1 GALK2 GALM GALNT1 GALNT6 GAPDH GARIN5B GARRE1 GASK1B GATD3 GBP1 GBP2 GBP3 GBP4 GBP5 GBP6 GCH1 GCLM GCNT4 GDPD3 GET4 GGNBP2 GHRL GIGYF2 GIMAP2 GK GLIS3 GLOD4 GLT8D2 GLTP GNAI2 GNAS GNAT1 GNB2 GNPTAB GOLGA6L10 GOLGA8N GOLGA8Q GOLGA8R GP6 GPC3 GPKOW GPR160 GPR174 GPR183 GPRIN3 GPS1 GRAMD1C GRK3 GRK4 GSTK1 GTF2E2 GTF2I GTF3C3 GZMA H3-3B H3-7 HACD2 HACE1 HACL1 HADHB HAGHL HAUS1 HAX1 HDAC5 HDLBP HELZ HES2 HEY1 HHAT HIC2 HLA-A HMGB1 HMGN5 HNF4A HNRNPA1 HNRNPA3 HNRNPDL HNRNPR HNRNPU HOMER3 HPCAL1 HPS5 HSD17B10 HSPA2 HSPA8 HSPBAP1 HSPBP1 HTRA2 HUWE1 HYAL1 HYAL2 HYAL3 IDNK IDO1 IFFO1 IFI35 IFITM1 IFITM2 IFITM3 IFRD1 IFRD2 IGSF9B IKZF3 IL11 IL13 IL15RA IL1RN IL2RA IL3RA INO80B INO80C INPP4B INTS12 INTS13 INTS14 INTS6 IPO5 IPO7 IRF1 IRF7 ISG20 ISOC2 ITGA4 ITGA6 ITGB1 ITK ITPR2 ITSN2 IVD JAK2 JCHAIN KANSL1 KAT6B KCNA2 KCNA3 KCNJ14 KCNK7 KCNMA1 KCNN4 KCTD15 KCTD7 KDELR1 KDM1B KDM6A KGD4 KHDC1L KHDRBS3 KIAA0232 KIAA1143 KIF13A KIF1B KIF2A KIFC1 KLC1 KLC2 KLC4 KLF12 KLHDC7B KLHL22 KLHL23 KLHL24 KLRB1 KLRC2 KLRD1 KMT5C KPNB1 KRIT1 KRR1 KRT79 L3MBTL3 LAMA3 LAMP3 LAMTOR4 LARP1 LBX2 LCK LCLAT1 LCP2 LDHA LENG1 LEPROTL1 LGALS8 LGMN LHFPL2 LILRA5 LILRA6 LILRB1 LILRB2 LILRB3 LILRB5 LIPM LMBR1L LMF2 LMO7 LONP1 LOXL3 LPAR4 LPAR6 LRRC37A2 LRRC58 LRRC8E LRRIQ3 LRSAM1 LSMEM2 LSR LTB LTB4R LTBP3 LTBP4 LUC7L3 LY6G6C LYPD5 LZIC M1AP MACF1 MAFF MAK MAL MAN2B1 MAN2B2 MAP3K11 MAP3K2 MAPK8IP2 MAPK9 MAPKAP1 MAPKBP1 MATK MATR3 MAX MBNL1 MBOAT2 MBOAT7 MBP MCCC2 MCM7 MDH1 MEAF6 MED13L MED14 MED16 MED26 MEMO1 MEN1 MFGE8 MFSD1 MIOX MITF MIX23 MLKL MLYCD MME MMS19 MOB3C MOGS MOSPD3 MOV10 MPIG6B MPRIP MRAS MRE11 MRFAP1 MRFAP1L1 MRPL43 MRPL51 MRPL53 MRPL55 MRPL58 MRPS27 MRTFA MS4A1 MS4A6A MSANTD3 MSH2 MSL3 MSMO1 MSR1 MT2A MTIF2 MTMR3 MTOR MTSS1 MTSS2 MVK MVP MYL11 MYO15B MYO1E MYO3A MYO7B MYO9B MYSM1 NAA50 NAA60 NAB1 NAP1L1 NARS1 NAT14 NAT8 NAT9 NBAS NBL1 NBPF19 NCAPD2 NCAPH2 NCEH1 NCK2 NCKIPSD NCOA7 NCSTN NDRG2 NDUFA3 NDUFA6 NDUFAF1 NDUFB1 NDUFB2 NDUFB3 NDUFB5 NEIL2 NEU3 NF2 NFE2L1 NFKBIZ NHEJ1 NHERF2 NIN NKG7 NKIRAS2 NLRC5 NLRP12 NME6 NOAZFP NOL11 NOL8 NOP2 NOP53 NPIPB5 NPRL2 NPTXR NR1H2 NR1H3 NR3C1 NRN1 NSD1 NSDHL NSF NT5C NT5C3A NTRK1 NUFIP2 NUMA1 NUMB NUP54 NUP93 NUSAP1 OAS1 OCA2 OCIAD1 OFD1 OGG1 OIP5 OLR1 ORC4 OSBPL5 OTUB1 P2RY14 P2RY6 PABPN1 PACS2 PAK6 PAM16 PAN3 PARD3 PARP15 PARP9 PARS2 PAX5 PAX6 PBRM1 PC PCBP4 PCCA PCCB PCGF1 PCGF3 PCLAF PCTP PCYT1B PCYT2 PDCD1LG2 PDE4B PDE6D PDIK1L PDK1 PDK3 PDLIM7 PDXK PER1 PFKFB4 PFKM PFN2 PGAP2 PGGT1B PGLS PHACTR2 PHC3 PHF11 PHF19 PHF21A PHF23 PHLDB2 PHTF2 PIGF PIGH PIGN PIGP PIH1D1 PIK3C3 PIK3CG PIK3R1 PINLYP PIP5K1A PKD1 PLAA PLAUR PLD3 PLD5 PLEK2 PLEKHA1 PLEKHA4 PLEKHB1 PLOD3 PLPPR1 PLPPR2 PLSCR1 PMF1-BGLAP PML POLE2 POLR1D POLR2E POM121C POMT1 POP7 PPAT PPCDC PPFIBP2 PPHLN1 PPIE PPIP5K2 PPM1A PPP1R12A PPP1R2 PPP1R7 PPP2R5C PPP6R2 PPP6R3 PRDX1 PRDX4 PRICKLE2 PRKAB1 PRKACB PRKAG1 PRKCD PRKCH PRKRIP1 PRMT1 PRNP PRORP PRPF31 PRPF8 PRPSAP2 PRR14L PRRG1 PRUNE1 PRUNE2 PSEN2 PSIP1 PSMA3 PSMA4 PSMB8 PSMB9 PSMC3 PSMD3 PSMD8 PSME3IP1 PSTPIP1 PTP4A2 PTPA PTPN12 PTPN20 PTPRC PTPRF PYCR1 PYM1 QNG1 RAB11FIP4 RAB27B RAB30 RAB40C RABGGTA RAD51 RAD54L RALA RANBP2 RANBP3 RANGAP1 RAP1B RAP2A RAPGEF2 RAPGEF6 RASA2 RASGRP1 RASSF1 RBBP8 RBCK1 RBIS RBM12 RBM26 RBM33 RBMX RCC1 RCL1 RDX RECQL5 REEP1 RELA RELL1 RERE RETN RGS18 RHBDD1 RHBDF2 RHNO1 RHOT2 RIOK2 RIPOR3 RIT1 RLN3 RMDN2 RMI2 RNF167 RNF19A RNF213 RNF41 RNPC3 RO60 RORA RPA1 RPE RPH3AL RPL12 RPL13 RPL18 RPL19 RPL28 RPL3 RPL32 RPL39L RPL6 RPS2 RPS3A RPS6KA1 RPS6KA2 RPS6KA3 RPS9 RRAGB RRP1 RRP12 RTKN RTN3 RTN4 RTP4 RUMY3 RUNX1T1 S100P S1PR5 SALL1 SAMD12 SAMD4A SAT1 SBF1 SBNO1 SCAF8 SCARF1 SCHIP1 SCO2 SCYL1 SDHA SDHAF2 SDHAF3 SDHB SEC14L2 SEC23IP SEC31A SEC63 SECTM1 SEH1L SELENOW SEMA3B SEMA3F SEMA4B SEMA4D SEMA5B SEPHS2 SERHL2 SERPING1 SF3B1 SFXN3 SH2D3C SHC1 SHISA7 SHLD1 SHOC1 SIAE SIN3A SIRPD SLA SLC12A4 SLC12A6 SLC12A9 SLC16A3 SLC16A7 SLC1A2 SLC22A5 SLC25A19 SLC25A29 SLC35A5 SLC35B2 SLC35B4 SLC35H1 SLC38A1 SLC38A3 SLC38A4 SLC38A5 SLC39A13 SLC39A14 SLC39A3 SLC3A1 SLC43A3 SLC44A3 SLC49A4 SLC5A3 SLC6A16 SLC8A1 SLF2 SLFN12L SLFN5 SMAD2 SMAD5 SMARCA2 SMARCC2 SMARCE1 SMC4 SMIM15 SMIM19 SMOX SMTN SMUG1 SNORC SNRPN SNTB2 SNURF SNX11 SNX15 SNX16 SNX6 SOCS1 SON SORBS1 SORT1 SPATA31G1 SPATS2L SPCS3 SPHK1 SPON2 SPTSSA SQSTM1 SRSF11 SRSF6 SS18 SSBP4 SSC5D STAG2 STARD10 STAT3 STAT4 STAT5A STAU2 STIP1 STK11 STMN3 STOML1 STRADA STRN STUB1 STX11 STXBP1 STXBP5 SUGT1 SUMF2 SUMO3 SUPT5H SUSD1 SVBP SYCE3 SYNCRIP TAB2 TAP1 TAPBPL TARBP2 TAS2R40 TASOR TBC1D5 TBCCD1 TBL1X TC2N TCEANC2 TCF4 TCF7L2 TCP1 TCP11L1 TCTN3 TEAD2 TEX264 TFPT TGFBR1 THOC1 THOC2 THOC5 THUMPD1 TIFA TK1 TLN2 TLX2 TM2D1 TMBIM6 TMC4 TMED10 TMED5 TMEM106B TMEM106C TMEM115 TMEM123 TMEM132A TMEM135 TMEM138 TMEM139 TMEM150B TMEM176B TMEM190 TMEM205 TMEM219 TMEM238 TMEM244 TMEM59L TMEM62 TMEM9 TMEM92 TMEM94 TNFAIP1 TNFAIP8 TNFSF10 TNFSF13B TNK1 TNNT1 TNPO1 TNRC6B TOM1L1 TOMM7 TOP2B TOPBP1 TP53I11 TP53INP2 TPM3 TPP2 TPRA1 TPT1 TRAF3IP3 TRAF5 TRAPPC14 TRAPPC8 TRIM2 TRIM22 TRIM28 TRIM5 TRIM6 TRIM72 TRIP10 TRPS1 TSEN2 TSEN34 TSPAN18 TSPAN4 TSPAN5 TTC14 TTC31 TTC39C TUBA1B TUSC2 TVP23C-CDRT4 TWF1 TXNDC15 TYMP U2AF1L4 UBE2E1 UBE2L6 UBE2S UBE3A UBQLN1 UBR5 UBR7 UCHL5 UFM1 UHRF1 UMPS URI1 UROD UROS USP1 USP19 USP3 USP33 USP39 USP40 USP48 USP53 UTY UVRAG VAMP1 VAMP5 VDAC2 VEGFA VEZF1 VILL VMA21 VMP1 VPS35 VPS8 VPS9D1 WARS1 WASHC5 WBP1 WDFY1 WDR17 WDR49 WDR54 WT1 XAF1 XPC XPOT XRCC1 XRN1 YIF1B YLPM1 YME1L1 YPEL4 YWHAZ ZAP70 ZBP1 ZBTB1 ZBTB14 ZBTB17 ZBTB20 ZBTB37 ZBTB41 ZBTB44 ZBTB45 ZBTB48 ZDHHC20 ZEB2 ZFAND1 ZFAND2A ZFAND6 ZFC3H1 ZFP30 ZFP90 ZFY ZGPAT ZKSCAN8 ZMYND10 ZMYND11 ZNF117 ZNF143 ZNF146 ZNF185 ZNF202 ZNF208 ZNF226 ZNF250 ZNF263 ZNF286A ZNF30 ZNF320 ZNF35 ZNF385A ZNF407 ZNF426 ZNF43 ZNF430 ZNF468 ZNF48 ZNF562 ZNF580 ZNF581 ZNF582 ZNF596 ZNF615 ZNF628 ZNF641 ZNF654 ZNF66 ZNF667 ZNF675 ZNF706 ZNF707 ZNF708 ZNF730 ZNF736 ZNF766 ZNF782 ZNF800 ZNF81 ZNF821 ZNF84 ZNF85 ZNRD2 ZYX

Column: medi-97-e9817-s005.xls-TableE5_lncRNA_EA_vs_control_DE-Target_gene_id
Caption: Supplemental Digital Content
Genes (990): A2M ABHD1 ABRAXAS1 ACADM ACER3 ACSL4 ACYP2 ADAMTSL4 ADGRE1 ADM2 ADTRP AGER AGO3 AGPAT3 AIM2 AIMP2 AKT3 ALB ALDH3A2 ANAPC15 ANGPTL4 ANKRD22 ANKRD44 ANXA1 AP1S2 AP2B1 AP2M1 AP5M1 APBB1 API5 APOA1 APOBEC3H APOF APOH APOL1 APOL2 APOL4 APOL6 APOO ARHGEF6 ARHGEF9 ARID1B ARMC1 ARMC6 ARSA ASAH1 ASPHD1 ASPHD2 ATF3 ATF7IP ATL3 ATP5MK ATP6V0A2 ATP6V0D1 ATXN3 AUP1 B4GALT4 B4GALT7 BACE2 BATF2 BAZ1B BBC3 BBIP1 BBX BCAM BCL2 BCL2L2-PABPN1 BCL7B BIN1 BKGD BLCAP BLM BLOC1S1 BLOC1S4 BMPR1A BMX BRI3BP BRSK1 BTBD3 C14orf93 C19orf85 C1QC C1orf198 C3AR1 C6orf136 C9orf153 CACNA1D CACNA1E CACNA2D2 CACNG8 CALHM6 CAMK1D CAMK2G CARD8 CARF CASP5 CASP7 CATSPERE CBS CC2D2B CCDC117 CCDC14 CCDC142 CCDC91 CCL4L2 CCL8 CCNB1IP1 CCNC CCND3 CCNG2 CCR3 CCT3 CCT6A CD1E CD226 CD27 CD274 CD300A CD302 CD3D CD69 CD84 CDC42EP3 CDCA3 CDK11A CDK6 CEACAM1 CELF1 CELF2 CEP170 CEP295 CEP68 CEP78 CERCAM CFL2 CHD4 CHKB CHP1 CHRFAM7A CHRNG CIBAR1 CIMAP1B CLCN2 CLDN15 CLDN7 CLEC2D CLINT1 CLIP3 CLIP4 CLPP CLPX CLSTN1 CMKLR1 CNKSR3 CNOT2 CNOT3 CNOT6L CNOT7 CNOT8 CNPY3 COIL COPB2 COX20 COX6B2 CPT1B CRLF2 CRTC3 CSF2RA CSNK1G1 CSTB CTCF CTDSPL2 CTSW CUL4B CX3CL1 CXCL10 CYB561D1 CYB561D2 CYFIP1 CYLD CYSLTR2 CZIB DACH1 DAP DAP3 DAPK2 DCTN1 DCUN1D1 DDHD1 DDR1 DDX3X DDX42 DDX46 DDX5 DDX60 DDX60L DENND11 DGKA DHDDS DHRS9 DHX57 DIS3L2 DMAP1 DNAJB6 DNAJC19 DNAJC7 DNM3 DOCK10 DOK1 DPF2 DPP4 DPYS DQX1 DTL DYNC1I2 DYNLT1 DYSF E4F1 EAPP EEF1AKMT1 EEF1D EEIG2 EFHB EIF1AY EIF2AK2 EIF3A EIF3E EIF4G2 EIPR1 ELMO1 ELP6 EML2 EML4 EPB41L3 EPSTI1 ERGIC1 ERGIC3 ERLIN2 ERMP1 ESYT2 ETNK1 ETS1 ETV7 EXD1 EXOC3 EXOC3L1 EXOSC1 EXOSC9 F8 FAAP24 FAM110A FAM135A FAM168A FAM174B FAM227B FAM3B FAM47E FAM8A1 FANCL FARP2 FARS2 FBP1 FBXO32 FBXO6 FCER1G FCGR1A FCGRT FDFT1 FGD6 FGF13 FIP1L1 FLNA FNDC11 FOXN3 FRMD8 FRY FTO FXYD1 FYN G3BP1 GAD1 GALK2 GALM GALNT1 GAPDH GAPT GARIN5B GATD3 GBP1 GBP2 GBP3 GBP4 GBP5 GBP6 GCH1 GCLM GCNT4 GDPD3 GFOD1 GFRA3 GIGYF2 GIMAP2 GINM1 GK GLTP GMFG GNAI2 GNAT1 GNB2 GOLGA6L10 GOLGA8N GOLGA8Q GOLGA8R GPKOW GPR160 GPR183 GPRIN3 GRK3 GRK4 GTF2I GTF3C3 HACD2 HACE1 HADHB HAUS1 HAX1 HDAC5 HDAC8 HDLBP HELZ HES2 HLA-A HMGB1 HNF4A HNRNPA1 HNRNPA3 HNRNPU HPS5 HSD17B10 HSD17B4 HSPA2 HSPBAP1 HTRA2 HUWE1 HYAL1 HYAL2 HYAL3 IDO1 IFFO1 IFI35 IFIT3 IFITM1 IFITM2 IFITM3 IFRD1 IFRD2 IKZF2 IKZF3 IL11 IL13 IL15RA IL1RN IL2RA IL3RA IL5RA INO80B INO80C INPP4B INTS12 INTS13 INTS14 INTS6 IPO5 IPO7 IRF1 IRF7 ISG20 ISOC2 ITGA4 ITK ITPR2 IVD JAK2 JCHAIN KANSL1 KAT6B KCNJ14 KCNMA1 KCTD7 KDELR1 KDM1B KGD4 KIAA0232 KIAA1143 KIF1B KIFC1 KLC2 KLC4 KLF12 KLHDC7B KLHL24 KLHL6 KLRB1 KMT2A KMT5C KPNA2 KPNB1 KRR1 KRT79 L3MBTL3 LAMP3 LAMTOR4 LAP3 LARP1 LBX2 LCK LCLAT1 LCP2 LDHA LENG1 LEPROTL1 LGALS8 LHFPL2 LILRA5 LILRA6 LILRB2 LILRB3 LILRB5 LIMK2 LIMS1 LIPM LMF2 LMNB1 LOC730098 LONP2 LOXL3 LPAR6 LRRC37A2 LRRC58 LRRC8E LRRIQ3 LRRK2 LRSAM1 LSMEM2 LTB LTB4R LTBP4 LUC7L3 LY6G6C LYPD5 M1AP MACF1 MAN2B1 MAN2B2 MAP3K2 MAP7D1 MAPK8IP2 MAPKAP1 MAPKBP1 MATK MATR3 MBD3L2B MBNL1 MBOAT2 MBOAT7 MBP MCCC2 MCM7 MEAF6 MED13L MED14 MED17 MEF2D MEMO1 MFGE8 MFSD1 MFSD6L MIOX MLKL MLLT10 MLYCD MME MMS19 MOB3C MOGS MOV10 MPRIP MRAS MRE11 MRFAP1 MRFAP1L1 MRPL44 MRPL51 MRPL53 MRPL55 MRPL58 MSH2 MSL3 MSMB MSMO1 MSR1 MT2A MTFR1L MTIF2 MTMR3 MVK MX1 MX2 MYB MYL11 MYLK MYO15B MYO7B MYSM1 NAA50 NAA60 NAA80 NAB1 NAP1L1 NARS1 NAT14 NAT8 NAT9 NBAS NBN NCAPD2 NCAPH2 NCEH1 NCF1 NCKAP1L NCKIPSD NCOA4 NCOA7 NDRG2 NDUFAF1 NDUFB1 NDUFB2 NDUFB3 NDUFB5 NEIL2 NEU3 NF2 NFE2L1 NFKBIZ NIN NKG7 NKIRAS2 NOAZFP NOP2 NOP53 NPRL2 NPTXR NR1H2 NR1H3 NR3C1 NRDE2 NRN1 NSD1 NSDHL NT5C NT5C3A NTRK1 NUFIP2 NUP54 NUP93 NUSAP1 OAS1 OCIAD1 OFD1 OGG1 OIP5 OTUB1 P2RY14 P2RY2 P2RY6 PAM16 PAN3 PARD3 PARP9 PARS2 PAX5 PBRM1 PC PCCA PCCB PCGF1 PCLAF PCYT1B PDCD1LG2 PDE4B PDK1 PDK3 PDXK PEX12 PFKFB4 PFN2 PGAP2 PGGT1B PGLS PHACTR2 PHC3 PHF11 PHF23 PHTF2 PIGH PIGP PIK3C3 PIK3R1 PIK3R6 PINLYP PIP5K1A PKD1 PKHD1L1 PLAUR PLD3 PLEKHA4 PLEKHB1 PLPPR1 PLSCR1 PMF1-BGLAP PML PODXL POLR1D POM121C POMT1 PPARA PPAT PPCDC PPFIBP2 PPHLN1 PPIE PPIP5K2 PPM1A PPP1R7 PPP2R5C PPP6R2 PRDX1 PRKAB1 PRKCD PRKCH PRKRIP1 PRMT1 PRORP PRPF31 PRPF8 PRPSAP2 PRR14L PRR16 PRRG1 PRUNE1 PRUNE2 PSMA4 PSMB8 PSMB9 PSMC3 PSMD3 PSME3IP1 PTP4A2 PTPA PTPN12 PTPN20 PTPRC PYCR1 PYM1 QNG1 QTMAN RAB11FIP4 RAB30 RAB40C RAD51 RAD54L RALA RALGAPA2 RANBP2 RAP1B RAP2A RAPGEF2 RAPGEF6 RASA2 RASSF1 RBCK1 RBIS RBM12 RBM26 RBM33 RBMX RCC1 RCL1 RELA RELL1 RERE RETN RHBDD1 RHBDF2 RHNO1 RHOT2 RIT1 RMDN2 RMI2 RNF10 RNF19A RNF213 RNF41 RO60 RP9 RPA1 RPL13 RPL19 RPL28 RPL3 RPL32 RPL39L RPL6 RPS6KA1 RPS6KA2 RPS6KA3 RPS9 RRP1 RRP12 RTKN RTP4 RUMY3 S100P SAMD4A SAT1 SBF1 SBNO1 SCAF11 SCAF8 SCARF1 SCRN1 SDHAF2 SDHAF3 SDHB SEC23IP SEC31A SEC63 SECTM1 SEMA3B SEMA3F SEMA4B SEMA5B SEPHS2 SEPTIN11 SEPTIN2 SEPTIN4 SERHL2 SERPING1 SF3B1 SFMBT2 SH2D3C SHISA7 SHLD1 SHOC1 SIAE SIN3A SLC12A6 SLC16A3 SLC22A5 SLC25A29 SLC25A45 SLC27A3 SLC2A13 SLC35B2 SLC35B4 SLC35H1 SLC38A3 SLC39A13 SLC49A4 SLC5A3 SLF2 SLFN12L SLFN13 SLFN14 SMAD2 SMAD5 SMARCC2 SMARCE1 SMC4 SMIM15 SMIM19 SMPD3 SNX11 SNX20 SNX6 SOCS1 SON SORBS1 SORT1 SPATS2L SPCS3 SPHK1 SPMIP4 SPON2 SPTSSA SQOR SQSTM1 SRSF11 SRSF6 SS18 SSBP4 SSC5D STAC3 STAG2 STARD5 STAT4 STAT5A STAU2 STOML1 STRADA STRN STUB1 STX11 STXBP1 STXBP5 SUGT1 SUMF2 SUMO3 SUPT5H SUSD1 SVBP SYCE3 SYNE1 TAB2 TAF1D TAOK1 TAP1 TAPBPL TARBP2 TASOR TBC1D5 TC2N TCEANC2 TCF12 TCF4 TCF7L2 TCP11L1 TEAD2 TEC TFPT THOC2 THOC5 THUMPD1 TIFA TIGD3 TIMM23 TIMM50 TLN2 TLX2 TM2D1 TMBIM6 TMC4 TMED10 TMED5 TMED8 TMEM106B TMEM115 TMEM123 TMEM132A TMEM135 TMEM138 TMEM150B TMEM176B TMEM190 TMEM205 TMEM219 TMEM238 TMEM244 TMEM273 TMEM44 TMEM92 TMOD2 TNFAIP8 TNFSF10 TNFSF13B TNPO1 TNRC6B TOM1L1 TOP2B TOPBP1 TP53INP2 TPP2 TRAF3 TRAF5 TRAPPC14 TRAPPC8 TREX1 TRIM2 TRIM22 TRIM28 TRIM5 TRIM52 TRIM6 TRPS1 TSEN34 TSPAN5 TTC14 TTC31 TUSC2 TWF1 TXNDC15 TYMP U2AF1L4 UBAP2 UBASH3B UBE2L6 UBE2S UBE3A UBR5 UBR7 UCHL5 UFM1 UGCG URI1 UROD USF1 USP1 USP19 USP28 USP3 USP40 USP48 VAMP1 VAMP5 VAV1 VDAC2 VILL VMA21 VMP1 VPS35 VPS8 VPS9D1 VSTM5 WARS1 WBP1 WDFY1 WDR17 WDR49 WDR54 WDR83 XAF1 XPC XPOT XRCC1 XRN1 YLPM1 YME1L1 YWHAZ ZAP70 ZBP1 ZBTB17 ZBTB20 ZBTB37 ZBTB41 ZBTB44 ZDHHC19 ZDHHC20 ZEB2 ZFAND1 ZFAND6 ZFC3H1 ZFP90 ZFY ZGPAT ZMYND10 ZNF100 ZNF202 ZNF208 ZNF250 ZNF263 ZNF35 ZNF426 ZNF430 ZNF468 ZNF562 ZNF580 ZNF582 ZNF628 ZNF66 ZNF668 ZNF675 ZNF680 ZNF706 ZNF707 ZNF708 ZNF766 ZNF800 ZNF81 ZNF84 ZSCAN30
